Paper: PMC6270553
Gene lists read by software from the paper's tables and supplementary files (Rummagene). Names were converted to human gene symbols, whatever the organism studied; row order is not kept.

Column: molecules-18-00263.nxml--Gene_name
Caption: Software. Six protein spots of interest were successfully identified by MALDI-TOF-MS (Figure 2B,C and **Table 1**)  MS identification of up-regulated expressed protein spots in Lys-treated DCMECsSKIV2L2SEC24DCCT4PDIA3CORO1CMAPK1
Genes (6): CCT4 CORO1C MAPK1 MTREX PDIA3 SEC24D
